Gene lists read by software from the paper's tables and supplementary files (Rummagene). Names were converted to human gene symbols, whatever the organism studied; row order is not kept.

Genes (49): ETFB ATIC CUTA ELOC PRMT1 UBE2L3 MGST3 NUTF2 HMGB2 ISOC1 STMN1 RPL29 H2AC4 EIF4H VCL SNRNP70 SNRPD1 UBE2K BCKDK H1-4 SRSF1 KPNB1 SRSF3 HUWE1 RPSA2 CAP1 CAPZA1 TAGLN2 CAPZB CDC42 PPP2R1A GCN1 TOMM40 COX5A PSMD7 RPL22 ENO3 EIF4G3 RPSA AARS2 PGAM1 RTCB ABRACL MAGED2 HSD17B10 ARPC2 PSMB6 TSNAX HSP90AA1
Column: main.nxml--Gene_name
Caption: 45 proteins were upregulated in Aβ-treated SH-SY5Y cells exposed to Rg1 (Fig. 2B and **Table 1**)  List of proteins with a >1.5-fold change1)HSP90AA1EIF4G3RTCBTCEB1PGAM1CAPZA1TAGLN2NUTF2GCN1L1ARPC2RPSAMGST3HIST1H2ABSRSF3AARS2SNRNP70UBE2KSNRPD1SRSF1TSNAXEIF4HMAGED2HUWE1HIST1H1EVCLISOC1PSMD7CDC42UBE2L3ETFBHSD17B10PPP2R1ACOX5APSMB6CAPZBCUTAKPNB1RPL29CAP1PRMT1ABRACLBCKDKSTMN1HMGB2ATICRPL22ENO3RPSAP58TOMM40

Paper: PMC5628347
